Gene lists read by software from the paper's tables and supplementary files (Rummagene). Names were converted to human gene symbols, whatever the organism studied; row order is not kept.

Genes (8): C4A, GDF2, ITIH2, SERPIND1, AHSG, STATH, SERPINA3, FGA
Column: pr5c01004.nxml-2-gene_ID

Genes (5): FGA, CA9, ITIH1, HSP90B1, C19orf33
Column: pr5c01004.nxml-3-gene_ID

Paper: PMC12831616
